Gene lists read by software from the paper's tables and supplementary files (Rummagene). Names were converted to human gene symbols, whatever the organism studied; row order is not kept.

Genes (30): APOE, CD55, CXCL2, ELOVL3, FADS1, FADS2, FDPS, GADD45B, HES1, ID1, ID3, IER2, INHBA, JUNB, KLF4, KLF5, KLF6, MAFB, MDK, MIF, RBP4, RORA, S100A7, S100A8, S100A9, SOX9, TSC22D1, TXNIP, TXNRD1, ZFP36
Column: v1.xml-TABLE_2-Author

Paper: PMC13617235
